Paper: PMC4529182
Source: Rummagene, which extracts columns of genes from supplementary tables. Genes are given as human symbols even where the study used another organism, and not in the table's order.

Column: pone.0135145.s002.docx-0-Gene; pone.0135145.s004.docx-0-Gene; pone.0135145.s001.docx-0-Gene
Caption: treatment, the associations of ABCA1, TOMM40, GCKR, and BAZ1B with TG levels were confirmed (**S2 Table**)  Associations between SNPs and lipid levels among newly diagnosed Chinese T2D patients not taking a lipid-lowering medication.Abbreviations: BMI, body mass index; Chr, chromosome; HDL-C, high-density lipoprotein cholesterol; LDL-C, low-density lipoprotein cholesterol; SE, standard error; SNP, single nucleotide polymorphism; TC, total cholesterol; TG, triglycerides. All non-Gaussian distributed quantitative traits were natural logarithmically transformed to normalize distributions. β value and SE were determined for the minor allele of each SNP using linear regression under an additive assumption using the following models: model 1, adjusted for age and sex; model 2, adjusted for age, sex, and BMI. P values <0.05 are shown in bold.(DOCX)  Click here for additional data file
Genes (7): HNF1A, DOCK7, GCKR, BAZ1B, ABCA1, HNF4A, TOMM40
